Paper: PMC2140024
Gene lists read by software from the paper's tables and supplementary files (Rummagene). Names were converted to human gene symbols, whatever the organism studied; row order is not kept.

Column: jcb1791193.nxml--Gene_name
Caption: revealed that all of these proteins were located in the ER (Fig. 4 and **Table I**)  Localization of tagged human proteins, both with a C-terminal KDEL-like motif and with this motif deleted by the addition of a stop codonERp18FKBP7FKBP14C5orf21MSRB3NeudesinFLJ23636FOXRED2Hag-2Prenylcysteine oxidaseCLP46ERp27PATETNRC5pFGEERp57hAG-3Glutathione peroxidase 7CRT3ARMETFKBP2
Genes (19): AGR2, AGR3, ARB2A, CNPY3, ERP27, FKBP14, FKBP2, FKBP7, FOXRED2, GPX7, MANF, MSRB3, NENF, PATE1, PCYOX1, PDIA3, POGLUT1, SUMF2, TXNDC12

Column: jcb1791193.nxml--Protein_name
Genes (13): AGR3, ARB2A, CNPY3, FKBP14, FKBP2, FKBP7, FOXRED2, MANF, MSRB3, PATE1, PDIA3, POGLUT1, SUMF2
